Paper: PMC6957478
Source: Rummagene, which extracts columns of genes from supplementary tables. Genes are given as human symbols even where the study used another organism, and not in the table's order.

Column: 41598_2019_56844_MOESM1_ESM.docx-0-Gene_official_symbol; 41598_2019_56844_MOESM1_ESM.docx-3-Gene_Names; 41598_2019_56844_MOESM1_ESM.docx-6-Subunit_Gene_Name
Caption: mouse used in the study and their chromosomal locations are given in supplementary table **1**  Supplementary Information
Genes (29): BCL7C, SMARCC2, ARID1B, SMARCA4, SMARCD3, DPF3, ACTL6A, BRD9, SMARCA2, DPF1, PHF10, ARID1A, BRD7, SS18L1, SMARCB1, BCL11B, DPF2, SMARCD1, SMARCE1, ACTL6B, SS18, BCL11A, BCL7B, ARID2, ACTB, SMARCD2, SMARCC1, BCL7A, PBRM1

Column: 41598_2019_56844_MOESM1_ESM.docx-1-Breast; 41598_2019_56844_MOESM1_ESM.docx-2-Breast
Caption: mouse used in the study and their chromosomal locations are given in supplementary table **1**  Supplementary Information
Genes (11): SMARCA2, SMARCC2, SMARCD2, ARID2, SMARCD1, ARID1A, SMARCA4, DPF1, BCL7C, BRD9, SMARCC1

Column: 41598_2019_56844_MOESM1_ESM.docx-1-Umbilical_Vein; 41598_2019_56844_MOESM1_ESM.docx-2-Umbilical_Vein
Caption: mouse used in the study and their chromosomal locations are given in supplementary table **1**  Supplementary Information
Genes (17): ARID1B, BCL7C, BCL7B, SMARCC1, BCL7A, SMARCE1, ARID2, DPF2, ARID1A, SS18, BRD9, BCL11B, SMARCD2, SMARCA4, SMARCC2, SMARCA2, PBRM1

Column: 41598_2019_56844_MOESM1_ESM.docx-1-Bone; 41598_2019_56844_MOESM1_ESM.docx-2-Bone
Caption: mouse used in the study and their chromosomal locations are given in supplementary table **1**  Supplementary Information
Genes (17): ARID1A, BRD9, SMARCC2, ARID2, SMARCD1, BRD7, BCL7C, SMARCA4, SMARCE1, SMARCA2, ARID1B, SMARCD2, ACTB, SMARCD3, BCL7B, SMARCC1, PHF10

Column: 41598_2019_56844_MOESM1_ESM.docx-1-Colon; 41598_2019_56844_MOESM1_ESM.docx-2-Colon
Caption: mouse used in the study and their chromosomal locations are given in supplementary table **1**  Supplementary Information
Genes (17): DPF1, SMARCD2, BCL11B, SS18, SMARCD1, BRD9, SMARCE1, SMARCA2, ARID1A, SMARCC2, SMARCC1, SMARCA4, BCL7B, SMARCD3, DPF2, ACTL6A, BCL7C

Column: 41598_2019_56844_MOESM1_ESM.docx-1-Liver; 41598_2019_56844_MOESM1_ESM.docx-2-Liver
Caption: mouse used in the study and their chromosomal locations are given in supplementary table **1**  Supplementary Information
Genes (17): BCL7B, BCL7C, SS18, BRD9, SMARCE1, SMARCD2, SMARCD1, BRD7, ARID2, SMARCC1, ARID1A, SMARCC2, DPF1, SMARCA4, PHF10, SS18L1, ARID1B

Column: 41598_2019_56844_MOESM1_ESM.docx-1-Embryo; 41598_2019_56844_MOESM1_ESM.docx-2-Embryo
Caption: mouse used in the study and their chromosomal locations are given in supplementary table **1**  Supplementary Information
Genes (17): ARID1B, SMARCD2, BRD9, ARID1A, DPF1, SMARCE1, SMARCA2, PHF10, SMARCA4, SMARCD1, SMARCC2, BCL7B, BRD7, BCL7C, ACTB, SMARCD3, ARID2

Column: 41598_2019_56844_MOESM1_ESM.docx-1-Skin; 41598_2019_56844_MOESM1_ESM.docx-2-Skin
Caption: mouse used in the study and their chromosomal locations are given in supplementary table **1**  Supplementary Information
Genes (18): SMARCD3, SMARCC1, BCL7B, DPF3, BCL7C, SMARCD2, PHF10, ARID1A, ACTL6A, BRD9, BCL11B, SMARCA2, SMARCD1, SMARCA4, BCL7A, SMARCC2, DPF1, ARID2

Column: 41598_2019_56844_MOESM1_ESM.docx-1-None; 41598_2019_56844_MOESM1_ESM.docx-2-None
Caption: mouse used in the study and their chromosomal locations are given in supplementary table **1**  Supplementary Information
Genes (19): PHF10, ACTB, BRD7, SMARCD2, DPF1, PBRM1, SMARCA2, ARID2, BCL7B, SMARCA4, ARID1A, BRD9, BCL7C, SMARCD1, SS18, ARID1B, SMARCC1, DPF2, SMARCC2

Column: 41598_2019_56844_MOESM1_ESM.docx-1-Brain; 41598_2019_56844_MOESM1_ESM.docx-2-Brain
Caption: mouse used in the study and their chromosomal locations are given in supplementary table **1**  Supplementary Information
Genes (19): ACTB, ACTL6A, BCL11B, BCL7B, PHF10, SMARCA4, SMARCC1, SMARCD3, SMARCD2, SMARCC2, DPF1, SS18, ARID1B, SMARCA2, BRD7, SMARCE1, BRD9, ARID2, ARID1A

Column: 41598_2019_56844_MOESM1_ESM.docx-1-Cervix; 41598_2019_56844_MOESM1_ESM.docx-2-Cervix
Caption: mouse used in the study and their chromosomal locations are given in supplementary table **1**  Supplementary Information
Genes (23): BRD7, DPF1, ACTB, SMARCD1, SMARCD2, ARID1B, SMARCA4, SS18, BRD9, ACTL6A, SMARCA2, ARID1A, SMARCD3, SMARCC1, ARID2, BCL7A, DPF3, BCL7B, BCL7C, DPF2, SMARCC2, PBRM1, PHF10

Column: 41598_2019_56844_MOESM1_ESM.docx-1-Embryonic_Kidney; 41598_2019_56844_MOESM1_ESM.docx-2-Embryonic_Kidney
Caption: mouse used in the study and their chromosomal locations are given in supplementary table **1**  Supplementary Information
Genes (25): ACTL6A, SMARCC1, DPF1, PHF10, SS18, BRD9, SMARCD1, SMARCD3, SMARCB1, ARID1A, PBRM1, SMARCC2, SMARCA2, BCL7C, ARID2, SMARCA4, SMARCD2, ACTB, SMARCE1, BCL11B, ACTL6B, BCL7B, BCL7A, DPF2, ARID1B

Column: 41598_2019_56844_MOESM1_ESM.docx-1-Bone_marrow; 41598_2019_56844_MOESM1_ESM.docx-2-Bone_marrow
Caption: mouse used in the study and their chromosomal locations are given in supplementary table **1**  Supplementary Information
Genes (26): ACTL6A, SMARCA2, PBRM1, BRD7, SMARCC1, BCL7C, DPF3, ARID2, BCL7B, SMARCD3, DPF1, ACTB, SMARCA4, ARID1A, ARID1B, SMARCD2, BRD9, SMARCE1, SMARCC2, PHF10, ACTL6B, DPF2, SS18L1, SS18, BCL7A, SMARCD1

Column: 41598_2019_56844_MOESM1_ESM.docx-1-Blood; 41598_2019_56844_MOESM1_ESM.docx-2-Blood
Caption: mouse used in the study and their chromosomal locations are given in supplementary table **1**  Supplementary Information
Genes (26): ARID1A, SS18, PHF10, BCL7B, SMARCA4, SMARCE1, ARID2, DPF2, SMARCC2, BCL7A, SMARCC1, BRD9, SMARCA2, SS18L1, BCL7C, BCL11B, BRD7, DPF1, SMARCD3, SMARCD1, ARID1B, BCL11A, ACTB, ACTL6A, SMARCD2, PBRM1

Column: 41598_2019_56844_MOESM1_ESM.docx-1-Lung; 41598_2019_56844_MOESM1_ESM.docx-2-Lung
Caption: mouse used in the study and their chromosomal locations are given in supplementary table **1**  Supplementary Information
Genes (27): BCL7B, SMARCA2, ACTB, BRD9, SMARCD1, ARID1B, DPF2, PBRM1, SMARCC1, SMARCD2, PHF10, SS18, ACTL6A, ARID1A, ARID2, SMARCA4, SS18L1, ACTL6B, SMARCC2, BCL11A, BRD7, SMARCE1, BCL11B, BCL7A, SMARCD3, DPF1, BCL7C

Column: 41598_2019_56844_MOESM1_ESM.docx-1-Mammary_Gland; 41598_2019_56844_MOESM1_ESM.docx-2-Mammary_Gland
Caption: mouse used in the study and their chromosomal locations are given in supplementary table **1**  Supplementary Information
Genes (27): DPF3, PHF10, DPF1, SMARCD2, ACTB, BRD9, BCL11B, SMARCE1, SMARCC2, BRD7, ACTL6A, SS18, SMARCA2, SMARCD1, DPF2, ARID2, BCL7C, ARID1A, ARID1B, BCL11A, BCL7A, SMARCD3, SMARCC1, BCL7B, PBRM1, SS18L1, SMARCA4

Column: 41598_2019_56844_MOESM1_ESM.docx-4-ABCE1
Caption: mouse used in the study and their chromosomal locations are given in supplementary table **1**  Supplementary Information
Genes (30): SS18, BCL11B, BRD7, SS18L1, BCL7C, BCL11A, SMARCC2, SMARCB1, ARID1A, WDR3, ACTL6B, SMARCD2, ARID1B, ARID2, SMARCE1, SMARCA2, SMARCC1, BICRA, BCL7A, PHF10, DPF3, SMARCD1, BRD9, DPF2, ACTB, SMARCA4, SMARCD3, BCL7B, DPF1, ACTL6A

Column: 41598_2019_56844_MOESM1_ESM.docx-5-SWI_SNF_Subunit_Control_Gene_name
Caption: mouse used in the study and their chromosomal locations are given in supplementary table **1**  Supplementary Information
Genes (31): PHF10, DPF3, SMARCC1, BCL11B, BCL11A, BCL7A, ARID1A, WDR3, ARID2, SS18L1, SMARCD1, SMARCD2, BCL7B, ACTB, BRD9, DPF2, SMARCA4, PBRM1, ACTL6B, SS18, SMARCB1, SMARCE1, DPF1, ARID1B, ABCE1, SMARCA2, BRD7, SMARCD3, BCL7C, ACTL6A, SMARCC2
